Gene lists read by software from the paper's tables and supplementary files (Rummagene). Names were converted to human gene symbols, whatever the organism studied; row order is not kept.

Genes (21): USP47, OTUB1, USP10, USP7, USP1, USP16, USP3, SENP1, USP11, SENP2, USP5, USP4, BRCC3, MYSM1, UCHL1, USP44, USP28, PSMD14, SENP6, USP24, USP29
Column: 12013_2013_Article_9635.nxml--DUB
Caption: Inhibiting the proteasome and selected E**1**  The table lists DUBs that have been reported to be involved in the DNA damage response and checkpoint activitiesUSP1USP2aUSP3USP4USP5USP7USP9xUSP10USP11USP16USP24USP28USP29USP44USP47UCHL1BRCC36MYSM1PSMD14OTUB1BPLF1SENP1SENP2SENP6

Paper: PMC3756857
